Paper: PMC8145836
Source: Rummagene, which extracts columns of genes from supplementary tables. Genes are given as human symbols even where the study used another organism, and not in the table's order.

Column: 40478_2021_Article_1201.nxml--Gene
Caption: primary neurological presentations (see Table 1) while 10 present with developmental abnormalities (see Table **2**)  Summary of known congenital and developmental disorders caused by short tandem repeat expansions.Adapted from Khristich and Mirkin [76]FOXL2PHOX2BXYLT1TCF4GLSHOXA13ZIC2PRDM12HOXD13SOX3
Genes (10): HOXA13, FOXL2, XYLT1, SOX3, PHOX2B, GLS, ZIC2, TCF4, PRDM12, HOXD13
